Paper: PMC11967111
Gene lists read by software from the paper's tables and supplementary files (Rummagene). Names were converted to human gene symbols, whatever the organism studied; row order is not kept.

Column: 13073_2025_1453_MOESM2_ESM.xlsx-table_S11-table_S11_Cox_regressions_correlating_expression_profiles_of_genes_in_FigS11e_the_DNAm_profiles_of_their_correlated_DMCTs_to_overall_survival
Genes (13): HIF1A, SLC7A5, SMAD1, COL4A1, RPTOR, BMPR1A, FZD1, LRP5, AXIN1, TEAD1, CSNK1A1, ITGA3, AKT2

Column: 13073_2025_1453_MOESM2_ESM.xlsx-table_S14-Unnamed_1
Genes (11): LRRC8C, IRF6, BCL2, SHE, PLPP1, ITGA6, GBP4, RHOB, SWAP70, CDC42SE2, PRKCH
